Paper: PMC6435654
Gene lists read by software from the paper's tables and supplementary files (Rummagene). Names were converted to human gene symbols, whatever the organism studied; row order is not kept.

Column: 41598_2019_41577_MOESM1_ESM.docx-1-Official_symbol
Caption: were down-regulated, with MSP as the most regulated cytokine (fold change = 4.65; Table **S1**)  Supplementary file_A multi-stage association study of plasma cytokines identifies osteopontin as a biomarker for acute coronary syndrome risk and severity
Genes (267): IL7 IL36R FLT4 FCGR2B CCL2 THBD LIF CSF3 ANG IL17RA ICAM1 PDGFB BRD2 SERPINE1 NTF3 ADAM17 EGFR IL2RB SELE IL1A CD40LG CCL26 IL17F FGF19 BCAM TNFRSF11B PLAUR FTL RETN CSF1R TNFRSF17 TPO BMP4 TGFB1 IL16 BMP5 FGF4 CXCL9 TGFB3 IL23A LGALS3 EPCAM IL1B WIF1 IGF1R ERBB3 MMP9 IGFBP6 ICAM3 IL18RAP TNFRSF10C FRZB PI3 ANGPT2 PDCD1 FST TNFRSF6B IL13RA2 IL31 KITLG IL1R2 HGF GPNMB MUC1 NRG1 TGFB2 IL3 GDF2 CXCL5 AR CEACAM5 KLK14 NID1 KIT TNFRSF18 TNFRSF10D CXCL10 ERBB2 PECAM1 SIGLEC5 FGF7 FGF2 IL2RA LYVE1 CCL27 CXCL1 TIMP1 IL18BP MBL2 CCL18 CXCR2 VEGFA NRCAM CXCL16 SPP1 MME CDH1 AGER IGFBP1 PIGF CCL25 IL11 TGFA CXCL13 CALCA CCL20 NGFR CSF2 RARRES2 IGF2 IL2 LCN2 MICB CCL22 NGF TNF IL17A CCL15 IL9 TIMP2 VEGFD IL5 CSF1 TLR2 CCL7 ENO2 SERPINA4 CCL14 KDR FASLG IL33 IL24 IL17B PDGFA ANGPTL4 BTC AGRP TF PDGFRB CGA TNFRSF1B IL1RN NBL1 FABP2 IL2RG TNFRSF9 CCL16 ALCAM GH1 IL12A TIMP4 CRIPTO TSLP DKK1 CCL17 XCL1 IFNL1 MMP3 CXCL11 IL6ST MST1 TNFRSF10A CCL23 EDA2R IGF1 ADIPOQ INHBA NTF4 FAP FAS CCL24 CCL3 IFNAR2 SCARB2 TREM1 FLT3LG TNFSF13 BDNF VCAM1 IL10 MET LEP CCL19 EGF CCL8 CRP CD14 MICA CXCL12 ANGPT1 PROK1 CD40 CTSS IL13 IL10RB AFP IGFBP4 CCL13 NOTCH1 TNFRSF21 PRL BMP2 LGALS7 MUC16 NAP1L4 MMP10 IL4 CCL11 MIF LTA IGFBP3 GDNF TG IL21R CCL1 IFNG VEGFC CCL5 OSM IL15 IGFBP2 IL6 KLK3 IL1R1 MMP1 TNFSF14 CD80 ICAM2 HBEGF TEK PLG CCL21 FLT1 TNFRSF1A ENG MMP2 IGF2R TYRO3 MMP8 NCAM1 AXL CD200 LGMN TNFRSF14 CXCL8 CXCL6 MMP13 INS GDF15 IL21 CTSL PF4 IL6R CCL28 TNFRSF8 CCL4 ADAM9 IL13RA1 C5 IL12B IFNL2 SIGLEC9 OLR1 HAVCR1 B2M IL33R CEACAM1
